Paper: PMC10830798
Gene lists read by software from the paper's tables and supplementary files (Rummagene). Names were converted to human gene symbols, whatever the organism studied; row order is not kept.

Column: DataSheet2.PDF-1-Gene_name
Genes (21): ABCC8, ARX, GCG, INS, ISL1, LDHA, MAFA, MAFB, NEUROD1, NKX2-2, NKX6-1, PAX4, PDX1, SLC2A1, SOX9, SST, TBP, UCN3, VDAC1, VDAC2, YAP1

Column: DataSheet1.PDF-0-Unnamed_3
Genes (5): ARX, NKX2-2, PAX4, PDX1, SOX9
